Paper: PMC13688424
Source: Rummagene, which extracts columns of genes from supplementary tables. Genes are given as human symbols even where the study used another organism, and not in the table's order.

Column: v1.xml-TABLE_1-Causative_gene_s
Genes (6): ANAPC1, BLM, FAM111B, FERMT1, RECQL4, USB1
